Paper: PMC12002550
Source: Rummagene, which extracts columns of genes from supplementary tables. Genes are given as human symbols even where the study used another organism, and not in the table's order.

Column: v1.xml-Table_6-Modelname
Genes (6): PRB3, MSH5, C6orf47, BAG6, CLIC1, GPANK1
